Paper: PMC6561216
Gene lists read by software from the paper's tables and supplementary files (Rummagene). Names were converted to human gene symbols, whatever the organism studied; row order is not kept.

Column: pnas.1903808116.sd01.xlsx-Sheet1-gRNA_name
Genes (53): RPL10 RPS26 RPS5 RPS7 RPS3A RPS19 RPL37A RPL3 RPL7 RPL26 RPS13 RPL35A RPL7A RPS9 RPL18 RPL12 RPS24 RPL27 RPL35 RPS8 RPS6 RPS14 RPL30 RPL5 RPL34 RPL6 RPS20 RPL37 RPS15A RPS4X RPL38 RPLP2 RPS11 RPS27A RPL24 RPLP0 RPL32 RPL4 RPL10A RPS15 RPL19 RPL14 RPL31 RPSA RPL13A RPS3 RPL13 RPS18 RPL18A RPL36 RPS17 RPL11 RPL23A
